Paper: PMC7755650
Gene lists read by software from the paper's tables and supplementary files (Rummagene). Names were converted to human gene symbols, whatever the organism studied; row order is not kept.

Column: Table_1.XLSX-TargetScan7-Ortholog_of_target_gene
Caption: miR-29a. Among the predicted genes, we chose VASH1 for further study (Figure 4A and **Supplementary Table S1**)  Click here for additional data file
Genes (62): AKT3 ALKBH6 BMPR1A COL11A1 COL15A1 COL19A1 COL1A1 COL1A2 COL22A1 COL24A1 COL26A1 COL27A1 COL2A1 COL3A1 COL4A1 COL4A2 COL4A3 COL4A4 COL4A5 COL4A6 COL5A1 COL5A2 COL5A3 COL6A2 COL6A3 COL7A1 COL8A1 COL9A1 DNMT3A FBXW2 FBXW7 FBXW9 FOXO3 FOXP1 GSK3B HIF3A IGF1 KDM2A KDM4A KDM5A KDM6B KLF13 KLF4 LDLRAP1 LRP6 LSM11 MMP16 NFATC4 PDGFA PDGFB PDGFC PTEN RUNX1T1 SAMD4A SLK TGFB2 TNFAIP1 TRAF3 VASH1 VASH2 VEGFA WNT10B
